Paper: PMC3197640
Source: Rummagene, which extracts columns of genes from supplementary tables. Genes are given as human symbols even where the study used another organism, and not in the table's order.

Column: pone.0026397.s006.xls-Tabelle1-Transcript
Caption: amplicon size in agarose gels and melting curve analysis. Primer sequences are listed in **Table S1**  PCR primers. List of primer pairs used to determine transcript levels by quantitative PCR.(XLS)  Click here for additional data file
Genes (18): ACTA2 ACTC1 FOXA2 FOXA3 GATA1 GUSB KDR MEOX1 MESP1 MYH6 MYH7 NEUROD1 NPPA PDGFRA POU5F1 PTPRC SLC8A1 SOX1
